Paper: PMC3382432
Source: Rummagene, which extracts columns of genes from supplementary tables. Genes are given as human symbols even where the study used another organism, and not in the table's order.

Column: 1471-2105-13-46-S3.XLS-adipose-Regulator
Caption: by counting the number of CSA significant regulatees for each regulator (see Additional file **3**)  Additional file 3Table S1 Active regulators found in the adipose tissue  Click here for file
Genes (246): ABCA1, ABCG1, ACACA, ACTC1, ACTG2, ACVR2A, AIMP1, AKR1B1, ALDH1A2, ANGPTL4, APOE, ARID5B, ARRB2, ATM, B2M, BACH1, BID, BRCA1, C3, C5, C5AR1, CAMP, CASP10, CASP8, CAT, CBFB, CCL3L3, CCL5, CCNT1, CCR1, CCR3, CCR5, CD160, CD34, CD40LG, CD5, CD86, CD99, CDKN1A, CDKN2A, CFB, CFLAR, CGB5, CKS1B, CKS2, CLOCK, CMA1, COL2A1, COL4A3, CORT, CREB3L1, CSF1, CSF2, CSF2RB, CSF3, CXCL12, CXCL2, CYP19A1, DACH1, DGAT1, DGAT2, DMD, DRD1, DSP, EHF, EHHADH, EIF2AK2, ELANE, ELF3, EMD, EPHB1, EREG, ESRRA, ETS1, F10, F2RL3, F7, FADD, FAS, FASLG, FCER2, FCGR3A, FGF18, FGFR3, FLT3LG, FOSL1, FOXC2, FOXL2, G6PC1, G6PD, GABPA, GCK, GCLC, GCLM, GFI1, GHR, GHRH, GK, GNA12, GNRHR, GRP, H1-2, HHEX, HMGB1, HRH2, HSD17B4, HSF2, HTR2C, IFNA1, IFNL1, IGF1R, IGF2BP1, IK, IL10, IL12RB1, IL13, IL15, IL17F, IL18, IL2, IL27, IL3, IL5, INS, INSIG1, INSIG2, INSR, IRF5, IRF7, IRS2, ITGB6, JAK2, KDM1A, KDM5B, KITLG, KLF1, KLF6, LGALS3, LPIN1, MAP3K7, MAPK9, MB, MBTPS1, MDK, MEIS1, MIF, MLX, MLXIPL, MSR1, MT1E, MT1F, MYC, MYCN, NEUROD6, NFE2, NFE2L2, NFKBIA, NLRP12, NMB, NPHS2, NPPA, NPSR1, NR2F6, NRAS, NRF1, NRIP1, NRTN, ODC1, OMG, PARP2, PARP9, PCK1, PDX1, PF4, PIAS1, PLA2G2A, PLAT, PLAU, PLG, PLIN1, PLP1, PNPT1, PON1, PPARA, PPARG, PPARGC1A, PPARGC1B, PPBP, PRKCB, PRKCZ, PRKG1, RBL2, RIGI, RPS6KA4, RPS6KA5, RTKN, SCAP, SEMA7A, SERPINA1, SERPIND1, SH2B2, SLC12A2, SLC4A1, SPI1, SPIC, SREBF1, SREBF2, STAT6, TAB1, TANK, TARP, TBK1, TBX21, TFAM, TGFB1I1, THAP1, THRB, TIMP1, TIRAP, TLR2, TNFRSF8, TNFSF10, TNFSF11, TNFSF12, TNNI3, TNXB, TOR2A, TPPP2, TPSD1, TRIM28, TRPM2, TSC1, TXK, TYMP, USP11, UXT, VEGFA, VIP, VSX2, XBP1, XDH, ZBED1, ZFPM2, ZFYVE16, ZIC1, ZNF175

Column: 1471-2105-13-46-S6.XLS-OV_Selventa_sym2-Regulator
Caption: 0.05 with the public causal network were found in our previous result (Additional file **6**)  Additional file 6Table S4 Active regulators found in the serous ovarian cancer when using data from Selventa's BEL portal  Click here for file
Genes (170): ABCB1, ADRB1, ADRB2, AHR, AHRR, AIF1, ANXA2, APOE, ATF2, BACH1, BARX1, CALCB, CASP10, CASP8, CBS, CCL13, CCL2, CCN2, CCND1, CCR2, CD200, CD200R1, CD34, CD40, CD40LG, CDKN1A, CEBPD, CGB5, CHUK, CSF1, CSF2, CSF2RB, CXCL2, CXCL3, DLX5, DYSF, E2F1, E2F2, E2F3, E2F4, E2F8, EDNRA, ELF1, EP300, ERBB3, ERBB4, ETS2, ETV4, F7, FADD, FAS, FCGR1A, FCGR2A, FGF1, FGFR1, FHL2, FLT1, FN1, FOSL1, FOXP3, FTH1, GABPA, GABPB1, GFI1, GLI2, HBP1, HIF1A, HIVEP1, HMGA1, HMOX1, HNRNPK, HOXA13, HOXB7, HOXD3, HP, HRH2, HSF2, IFNA1, IFNA13, IFNA2, IFNB1, IL10, IL10RA, IL12A, IL12B, IL13, IL18, IL1B, IL21, IL25, IL4, IL5, IL6, ILK, ING4, IRF1, IRF8, IRF9, ITGA5, JAK1, JUN, KLF2, LDLR, LEP, LIPG, LPL, LTA, MAPK10, MBP, MSX2, MYCN, MYD88, MYOCD, NFKBIA, NOS2, NRAS, NRF1, NRIP1, OLR1, PARP1, PDGFB, PEX2, PIAS1, PIM1, PPARGC1A, PRKCB, PRKG1, PRRX1, PTAFR, PTGIR, PTGS2, PTH, PTN, RAC1, RB1, RFX5, RHOA, RIGI, RUNX2, S100B, S1PR1, SCARB1, SERPINE1, SMAD1, SMAD3, SMAD4, SMARCA4, SPI1, SPIC, SRC, STAT1, TAF4, TBX21, TFDP1, TGFB1, TGFB2, TGIF1, THAP1, THBS1, THRB, TLR2, TLR3, TLR4, TNFSF10, TNXB, TRIM28, TSC22D3, VEGFA, XDH, ZNF175

Column: 1471-2105-13-46-S4.XLS-OV_frac_G_sym-Regulator
Caption: The CSA method was also assessed against a collection of expression profiles from almost **4**  Additional file 4Table S2 Active regulators found in the serous ovarian cancer  Click here for file
Genes (358): ABCA1, ABCB1, ABCB4, ABCG1, ADA, ADIPOQ, AGA, AGT, AGTR1, AHRR, AIMP1, ALDH1A2, ANXA2, APOE, ARRB2, ATM, B2M, BACH2, BAK1, BARX1, BAX, BCL6, BDKRB1, BID, BNIP3L, BRMS1, BTC, C1QA, C3, C5, C5AR1, CAMP, CASP10, CASP8, CAT, CBFB, CBL, CBX4, CCL11, CCL13, CCL2, CCL5, CCN2, CCR1, CCR2, CCR5, CD200R1, CD34, CD40, CD40LG, CD5, CD69, CD86, CDH1, CDKN1A, CEBPE, CFB, CHUK, CORT, CRH, CSF1, CSF2, CSF2RB, CSF3, CXCL10, CXCL2, CXCL3, DDR1, DDR2, DES, DKK1, DLX5, DMD, DNASE2, DRD1, DSP, DUSP1, DYSF, E2F1, E2F2, E2F3, E2F4, E2F8, EDN1, EDNRA, ELF1, EP300, EPHB1, EPHX2, ERBB3, ERBB4, EREG, F2, F2R, F2RL1, F7, FABP4, FADD, FAS, FASLG, FBN1, FCER2, FCGR2A, FCGR2B, FGA, FGF1, FGF2, FLT3LG, FOSL1, FOXF1, FOXL2, FOXM1, FOXP3, FYN, GABBR1, GABPB1, GADD45B, GAPDH, GCLC, GCLM, GDF9, GNRH2, GNRHR, GPX1, HBP1, HDAC6, HEY1, HEYL, HIVEP1, HMGB1, HMOX1, HOXB7, HOXD3, HP, HRH2, HSF1, HSF2, HSPA1A, HSPG2, HTT, ICAM1, IDO1, IFNA1, IFNA13, IFNA2, IFNAR1, IFNB1, IFNG, IFNK, IFNL1, IGF2BP1, IHH, IKBKB, IKBKG, IL10, IL10RA, IL12A, IL12B, IL13, IL13RA2, IL15, IL17A, IL17F, IL17RA, IL18, IL1A, IL1B, IL1R1, IL1RN, IL2, IL21, IL22, IL23A, IL25, IL27, IL27RA, IL3, IL4, IL5, IL6, IL7, ILK, ING4, INHBB, IRF1, IRF3, IRF7, IRF8, IRF9, ITGA5, ITGAV, ITGB1, ITGB6, JAG2, JUN, KDM1A, KLF2, KNG1, LAT, LBP, LDLR, LGI1, LILRB4, LIPG, LPL, LRP1, LRRC8C, LSS, LTA, LTB, LTB4R, LTBP4, MAP2K1, MAP3K7, MAPK1, MAPKAPK2, MAVS, MBP, MED28, MMP13, MMP7, MMP9, MSR1, MST1, MSX1, MYCN, MYD88, MYOCD, NCF1, NCOR1, NFKB1, NFKBIA, NLRP12, NLRP3, NOD2, NPC1, NPPA, NPPB, NPR1, NPSR1, NREP, NRF1, NT5E, OLR1, OSM, PARP2, PARP9, PBX1, PDGFB, PF4, PIAS1, PLA2G10, PLAAT4, PLG, PON1, PPBP, PRKCB, PRKCD, PRKCZ, PRKG1, PRTN3, PSMD4, PTAFR, PTGIR, PTGS2, PTH, PTK2, PTN, RB1, RBL1, RBL2, RCAN1, REL, RELA, RFX5, RGS2, RIGI, RIPK2, RORA, RTKN, RUNX1, RXRB, S100B, S1PR1, S1PR2, SATB1, SCGB1A1, SELL, SEMA7A, SFTPA1, SFTPD, SLC4A1, SLPI, SMAD1, SMAD3, SMAD4, SMAD7, SMOC2, SOCS1, SOCS3, SPDEF, SPI1, SPIB, SPIC, SRC, STAT1, STAT2, STAT5A, STAT6, SULT1E1, TAB1, TANK, TBK1, TBX21, TCF3, TCF7, TFDP1, TGFB1, TGFB1I1, TGFB2, TGFB3, THAP1, THBS1, THRA, TICAM1, TIMP1, TIRAP, TLR2, TLR3, TLR4, TNF, TNFAIP3, TNFRSF1A, TNFRSF6B, TNFRSF8, TNFSF10, TNFSF11, TNFSF12, TNFSF13B, TNIP3, TNNI3, TNXB, TRAF3IP2, TRAF6, TREM1, TRIM21, TSC22D3, TXN, UBA7, UXT, VCAN, VEGFA, VIP, WNT10B, XDH, ZBED1, ZBTB7B, ZNF175

Column: 1471-2105-13-46-S4.XLS-OV_frac_G_sym-Low-corr-regulatees
Caption: The CSA method was also assessed against a collection of expression profiles from almost **4**  Additional file 4Table S2 Active regulators found in the serous ovarian cancer  Click here for file
Genes (169): ABL1, ACADL, ACOX1, ACTN2, ADA, ADD1, ADD3, ADORA1, AGT, AGTR2, AKR1C4, AKT1, ALAS1, ALDH9A1, ALOX12, ALOX15B, AMY1A, ANG, ANK1, ANXA4, AP1G1, AR, ARCN1, ARHGAP4, ATF3, ATF4, ATP2A2, ATP7A, AVPR2, BAD, BAX, BCL2, BCL2L1, BDNF, BGLAP, BIRC2, BMI1, BMP5, BMP6, BMP7, BPI, C5, CA3, CASP2, CAT, CCL13, CCND1, CCND2, CD19, CDH1, CDKN1B, CDR2, CEBPB, CLTA, COL14A1, COL4A3, COX7C, CPT1B, CR2, CRIP1, CST2, CTNNB1, CTSD, CTSV, CX3CL1, CXCL12, CXCL6, CXCR4, CYB5A, CYP17A1, CYP27A1, DDIT3, DMBT1, DMD, DNAJB2, DTNA, EPB41L2, ESR1, EYA1, F12, F2RL1, FABP7, FASN, FDX1, FGF2, FGFR3, FLG, FOXL2, GABRB3, GATA2, GATA6, GFAP, GNRH1, GRIN2A, GRM8, GSTT1, H1-0, HMGCR, HMOX2, HOMER2, HOXC10, HPGD, HSP90AA1, HSPA4, HSPA5, HSPB1, ICAM4, IGF1, IL12A, IL13RA2, IL1R1, IL6R, IL6ST, INHBB, INSR, ITGA6, ITGB3, JAG1, JUN, KIT, KLKB1, LBP, LRRC32, LTBP1, LTF, MEF2A, MIF, MKNK2, MMP10, MPV17, MYB, MYC, MYCN, NDST2, NKX2-1, NOS3, NQO1, PAWR, PCDH1, PITX1, PLAT, PPP1R12A, PRAME, PRSS12, RAG1, RALGDS, RBMS1, RBPJ, REG1A, RELA, RORC, RPSA, RUNX3, SCARB1, SERPINB4, SERPING1, SMAD3, SREBF1, TCF3, TERF2, TGFA, TGFB2, TIMP1, TNFRSF11B, TOLLIP, UCP2, VEGFA, VEGFC, VPS54

Column: 1471-2105-13-46-S5.XLS-CHOP-Regulator
Caption: and 220 of 1780 significant hits for CHOP and R-CHOP, respectively (see Additional file **5**)  Additional file 5Table S3 Active regulators found in the DLBCL  Click here for file
Genes (218): ABCG1, ACVR1C, ACVRL1, ADORA2B, AGPAT2, ALDH1A2, AMELX, ANPEP, ANXA2, APOE, ATM, BCL2L11, BID, BLK, BNIP3L, BRCA1, C1QA, CASP3, CASQ2, CBFB, CBL, CCL13, CCL5, CCND1, CCR5, CD160, CD40LG, CD86, CDKN1A, CDKN2A, CEACAM1, CFH, CHUK, CKS1B, CKS2, CMA1, CMIP, COL2A1, COL4A3, CORT, CSF1, CSK, CXCL2, CXCL6, CYP2C18, CYP7A1, DMD, DSP, DYSF, E2F1, E2F2, E2F3, E2F4, E2F8, EDN1, EMD, EOMES, EP300, EPHB1, ERBB2, ERBB3, F2, F2R, F2RL3, F7, FADD, FAS, FBN1, FCGR2B, FCGR3A, FGA, FGF1, FLT1, FOS, FOSL1, FOXE1, FOXM1, G6PC1, GABPA, GADD45B, GAPDH, GCLC, GCLM, GDF15, GPX1, GRP, H1-2, HAS2, HDAC6, HIVEP1, HMGA1, HOXD3, HRH2, HSF1, HSF2, HTRA1, IFNA1, IFNA13, IFNA2, IFNAR1, IFNB1, IFNG, IFNGR1, IFNK, IFNL1, IGF2BP1, IK, IKBKB, IKBKG, IKZF4, IL10, IL10RA, IL12B, IL12RB1, IL13, IL15, IL17F, IL17RA, IL1A, IL1RN, IL2, IL27, IL4, IL6, INHBB, IRF1, IRF7, IRF8, IRS4, ITGAV, ITGB6, JAK1, JUN, LPAR1, LRP1, LTA, MAP2K1, MAP3K1, MAP3K7, MAPK1, MAPK8, MARCKSL1, MCPH1, MSC, MXI1, MYC, MYCN, MYD88, MYOZ2, NCOR1, NLRP12, NMB, NPC1, PARP9, PCBP2, PEX5L, PLAA, PLP1, PRKCD, PRL, PTAFR, PTH, PTPRC, PTPRG, RB1, RBL1, RBL2, RCAN1, RFX5, RIGI, ROCK1, RPS6KA4, RPS6KA5, S100A6, S100B, S1PR1, SEMA7A, SMAD7, SMOC2, SOCS1, SOCS3, SPDEF, SPI1, STAT1, STAT6, TAB1, TBK1, TBX21, TCF7, TFDP1, TGFB1, TGFB3, TGFBR1, THAP1, TICAM1, TLR4, TNC, TNFSF10, TNFSF11, TNFSF12, TNNI3, TNXB, TPSD1, TRIM28, TRPM2, TWIST2, TXK, UBA7, USP18, UXT, VEGFA, VHL, VSX2, WDR5, XBP1, ZBED1, ZBTB16, ZBTB7B

Column: 1471-2105-13-46-S5.XLS-RCHOP-Regulator
Caption: and 220 of 1780 significant hits for CHOP and R-CHOP, respectively (see Additional file **5**)  Additional file 5Table S3 Active regulators found in the DLBCL  Click here for file
Genes (220): ABCB1, ACVR2A, ACVRL1, AGA, AGT, AHR, ALDH1A2, AMBP, ANGPT1, ANGPT2, ANPEP, ANXA2, APOE, ATE1, ATM, B2M, BCL2L11, BMP6, BNIP3L, BRCA1, C1QA, CASP3, CBFB, CBL, CCL3L3, CCN2, CCND1, CD160, CD40LG, CD44, CD5, CDKN1A, CDKN2A, CHUK, CKS1B, CKS2, CMA1, COL2A1, COL4A3, CORT, CYP2C18, DMD, DRD1, DSP, DYSF, E2F1, E2F2, E2F4, EDN1, EDN3, EGFR, EMD, EOMES, EPHB1, ERBB2, ERBB3, ERBB4, ETS1, F2, F2R, F2RL3, F7, FAS, FBN1, FCER2, FCGR3A, FGF1, FGF2, FLT1, FN1, FOS, FOXE1, FOXM1, G6PC1, GABPA, GADD45B, GAPDH, GCLC, GCLM, GDF15, GDF2, GDF9, GIPC1, GNRHR, GRP, H1-2, HDAC6, HGF, HHEX, HIVEP1, HMGA1, HOXD3, HSF1, HSF2, HSPA5, HTRA1, IFNA1, IFNA13, IFNA2, IFNAR1, IFNB1, IFNG, IFNK, IFNL1, IGF1R, IGF2BP1, IKBKB, IKBKG, IKZF4, IL10, IL12RB1, IL17F, IL1RN, IL2, IL27, IL5, IL6, INHBB, INSR, IRF7, IRS4, ITGAV, ITGB3, ITGB6, JAK1, KDM5B, KLHL2, KLK3, KNG1, LGALS3, LPAR1, LRP1, LTB, MAP2K1, MAP3K7, MAPK1, MCPH1, MIA, MSC, MXI1, MYBL2, MYC, MYCN, NCOR1, NLRP12, NMB, NPSR1, NRF1, NRG1, NRIP1, NSDHL, PARP1, PARP2, PARP9, PCBP2, PDGFB, PLAA, PPARGC1A, PRL, PTAFR, PTEN, PTGIR, PTH, PTPRG, RB1, RBL1, RBL2, RCAN1, RHOA, RIGI, ROCK1, ROCK2, RPS6KA4, RPS6KA5, S100A6, S100B, SEMA3A, SEMA7A, SERPINA1, SMAD7, SMOC2, SOCS1, SOCS3, SP1, SPDEF, SPI1, STAT1, STAT6, TAB1, TBK1, TBX21, TERT, TGFB1, TGFB3, TGFBR1, THAP1, TICAM1, TNC, TNFSF10, TNFSF11, TNFSF12, TNNI3, TNXB, TP53, TPSD1, TRIM28, TRPM2, TRRAP, TXK, UBA7, VEGFA, VHL, VSX2, WNT1, XBP1, XDH, ZBED1, ZBTB16, ZBTB17, ZBTB7B

Column: 1471-2105-13-46.nxml--Unnamed_0
Caption: of this analysis the subsequent treatments are not relevant. The first cohort (CHOP) included **1**  Top 15 regulators found in CHOP and R-CHOP cohortsRegulatorTGFB1IFNGMYCIL6MYCNERBB2IFNB1IL10CDKN1AF2IL2CCND1VEGFAMAPK1TNFSF11
Genes (15): CCND1, CDKN1A, ERBB2, F2, IFNB1, IFNG, IL10, IL2, IL6, MAPK1, MYC, MYCN, TGFB1, TNFSF11, VEGFA
